Paper: PMC5520685
Source: Rummagene, which extracts columns of genes from supplementary tables. Genes are given as human symbols even where the study used another organism, and not in the table's order.

Column: cddis201710x6.txt--Unnamed_0
Caption: Click here for additional data file
Genes (337): AAK1, ABCA1, ABCC5, ABHD3, ABTB3, ACBD5, ACSL1, ACSL4, ACVR1, ADAM12, ADAMTS15, ADCY1, AEBP2, AGFG1, AGO4, AKAP1, ANK2, ANKIB1, ANKRD12, ANKRD52, AP1G1, ARGLU1, ARHGAP12, ARID4B, ARL8B, ARPP19, ARX, ATG14, ATG16L1, ATP6V1B2, ATP7A, ATP8A1, ATRX, B4GALT2, BACH2, BARHL2, BIRC6, BLCAP, BMPR2, BRPF1, BTBD10, BTBD3, BTG1, BTG3, CADM1, CALM2, CANX, CBFB, CCDC126, CCDC88A, CDH20, CDK19, CDS1, CEP120, CFL2, CHD9, CHIC1, CHMP3, CLCN3, CLCN5, CLOCK, CLTC, CMPK1, CNIH1, CNIH2, CNOT7, COL2A1, CPEB1, CREB1, CSF1, CSNK1G1, CUL5, CYLD, DAAM1, DAG1, DCBLD2, DDX6, DLL1, DNM2, DOC2B, DPYSL2, DYNLL2, DYRK1B, E2F7, EDA, EDN1, EFNB1, ELAVL2, ELAVL4, ELF5, ELK3, ELMO1, EMX2, ENPP5, EP300, EPC1, EPC2, ERBIN, EREG, ERLIN1, ERRFI1, ESRRG, ETV5, FAM53B, FASTK, FBXL19, FBXO28, FBXO33, FLOT2, FMR1, FOSL2, FSTL5, FUBP1, FUT9, GADD45A, GAP43, GCA, GDA, GDF6, GJA1, GJD2, GNAT1, GPCPD1, GPM6A, HABP4, HBP1, HEG1, HIVEP2, HMGB3, HOXA3, HOXA5, HSP90B1, IMPDH1, ING2, INHBB, INO80, IRF1, ITGA11, ITGA5, ITPK1, ITPR1, JADE1, JAKMIP1, JARID2, KBTBD8, KCNA4, KDM2B, KDM6B, KLF4, KLF6, KLHL20, LCORL, LGALSL, LIMD2, LIN28A, LNPEP, LONRF3, LRIG1, LRP4, LTBP1, MAF, MAF1, MAFB, MAML1, MAP3K12, MAP3K14, MAT2B, MB21D2, MBNL1, MCTP1, MDFIC, MECP2, MEMO1, MEOX2, MID1IP1, MIER1, MIER3, MIGA1, MIGA2, MLEC, MLLT10, MMD, MMGT1, MNT, MSI2, MTCL1, MTF1, MTMR14, MTSS2, MYT1, NAA15, NAA50, NDEL1, NEK9, NEUROD1, NEUROG1, NFIC, NHLH2, NHSL1, NLK, NME7, NOCT, NOL4, NPEPL1, NPTN, NR2C2AP, NR6A1, NRBF2, OSBPL11, OSBPL6, PATL1, PBXIP1, PCDH10, PDGFRA, PDIA3, PDK4, PELI1, PHACTR2, PICALM, PIGA, PIK3CB, PIK3IP1, PITPNM2, PLAA, PNPLA6, POU4F1, POU4F2, PPARG, PPP1R10, PPP2R1B, PPP2R5E, PRKAA1, PRKAG2, PRR14L, PSAP, PSD, PTGFRN, PTP4A1, PTPN1, PTPN14, PUF60, PWWP3B, QKI, R3HDM1, RAB30, RAB34, RAB35, RAB5A, RAB5B, RAB9B, RAD51B, RAP2C, RASD1, RICTOR, RLIM, RMND5A, RNF2, RNF216, RNF38, RNPEPL1, ROBO1, RTN1, RTN4, RUNX2, RYBP, SALL3, SASH1, SERPINE1, SGMS1, SH3D19, SH3PXD2A, SIK1, SIRT7, SKP1, SLAIN1, SLC25A44, SLC2A1, SLC35F3, SLC6A5, SLMAP, SMAD5, SMARCD2, SMS, SNIP1, SNPH, SNX2, SNX5, SOCS5, SOCS6, SOWAHB, SOX11, SPHK2, SRSF11, SSR1, ST18, ST8SIA3, STC1, STRADB, SULF1, SYBU, SYT1, TARDBP, TBC1D8, TBCEL, TEAD1, TESK2, TGIF2, TIMP2, TMEM127, TMEM151B, TMEM266, TMEM50B, TMEM63B, TMEM9B, TMSB10, TNPO3, TNRC6B, TOM1L2, TOMM70, TRIM2, TRIM3, TSPAN7, TSPYL2, TXNIP, UBE2D1, UBE2D3, ULK2, USP33, VCF1, WASL, WDR47, WEE1, WNT1, WNT2B, YPEL3, YTHDF2, YWHAB
